Paper: PMC8025119
Gene lists read by software from the paper's tables and supplementary files (Rummagene). Names were converted to human gene symbols, whatever the organism studied; row order is not kept.

Column: or-45-05-8035.nxml--Gene
Caption: as the internal controls (32). Primers used in the current study are listed in **Table I**  Primer sequences used for real-time PCR analysis18STJP1SEPT14TM9SF2ANKRD44SNX4ZNRF2C1orf168EIF4A2LMO7MLF1ZFPM2YTHDF3RAPGEF2F13A1SLC5A1HNRNPKLDLRAD3
Genes (17): FYB2, SLC5A1, RAPGEF2, SEPTIN14, MLF1, ZNRF2, TM9SF2, TJP1, HNRNPK, ANKRD44, ZFPM2, EIF4A2, SNX4, LMO7, YTHDF3, F13A1, LDLRAD3
